Paper: PMC12721125 (part 150 of 164)
Source: Rummagene, which extracts columns of genes from supplementary tables. Genes are given as human symbols even where the study used another organism, and not in the table's order.

Column: peerj-13-20467-s006.xlsx-c5_go_v2023_2_Hs_symbols-Unnamed_1172
Genes (91): NMB, VAPB, NOC2L, RER1, SPOCK3, SLC4A1, TNR, NOTCH2, STK35, NDUFA5, SEMA6A, PNKD, SMG5, RAC3, UNC13D, SNAP29, RAB1A, ZBTB25, TAF11, STMN1, RAB3IP, SYT17, OR7C2, TRIM2, STEEP1, WDR1, TENM3, PLA2G4C, WWTR1, TMEM184C, PIF1, VPS33B, TNFRSF12A, ZFP30, SP100, SF3B3, TIGAR, SIGLEC1, PDXP, NRP2, S1PR5, PLXNA4, PDK4, RNF126, TWIST1, SLC25A5, SH3GL2, RHOH, POLR3F, RNF186, PSEN1, WNT6, PPIE, ZNF227, SEMA4G, TENT4A, TBX21, RHBDD1, NEK5, TRA2A, ZNF836, PPP2CB, SMC4, PICK1, PDCD7, PEX26, TBC1D22A, TELO2, PELI2, RGN, ZNF512B, SOX14, NDUFS6, RASA1, NSMF, PRKACA, SGK1, SRY, PHB2, TENT4B, TNPO3, RPS27L, POU4F2, SIRT4, SPCS2, P2RY1, TRIOBP, PHF10, TMBIM6, PM20D1, RHOT2

Column: peerj-13-20467-s006.xlsx-c5_go_v2023_2_Hs_symbols-Unnamed_1173
Genes (90): SLC35D4, TOB2, SKI, TCIRG1, PID1, PDS5A, ZBTB26, NUCKS1, RAB5A, NRTN, RESP18, SMCP, RHOU, PELO, TRA2B, RNF187, TAF11L11, NDUFA6, PEX6, SYT2, RIDA, VCP, STK36, NDUFS7, PIK3C2A, WNT7A, POLR3G, NMBR, PRKACB, SMG6, TRIM21, SLC25A51, PHLDA3, STIL, PPIL1, SPRED1, TENT5B, SS18, TIRAP, ZNF837, TERB1, SAG, TNFSF12, PHF2, SGMS1, STMN2, RASSF2, XDH, OR7D2, SNAP91, SEMA5A, P2RY11, RPS3, WDR44, SP2, TMC1, POU4F3, PPP2R1A, TBC1D22B, SF3B5, UNC93B1, TYMP, VPS35, TNRC18, PSG11, SEMA6B, NPLOC4, ZNF514, PLXNB1, SH3GL3, ZNF229, PNOC, TERT, PLA2G4F, SPCS3, PDE2A, TRPC4AP, SOX15, RAB1B, ZFP37, PMAIP1, NOD1, SLC8A1, SIRPA, TENM1, NEK6, RAF1, RHBDD3, RNF135, RIF1

Column: peerj-13-20467-s006.xlsx-c5_go_v2023_2_Hs_symbols-Unnamed_1174
Genes (92): TLR2, SYT3, RASSF6, TERF2IP, TMC2, NMI, SNCAIP, STMN3, PER2, TBC1D24, RNF19A, WT1, TOMM70, RLBP1, STIM1, RIGI, PIK3CB, RETREG1, TERB2, ZNF24, SPRY2, SGPL1, SEMA5B, PFKFB2, PRKACG, SEMA6C, TAF11L12, SCG5, NPM1, RAB6A, PPFIA2, PLA2G6, NOD2, SLC25A52, SIRPB1, TESK1, RHBDF1, SPHK1, PHF20, TFAP2B, ZNF516, USP14, SP3, SFPQ, P2RY12, WDR45, TOMM20, RNF41, POMC, TSC1, STK38, RAG1, OR7D4, PLXNB2, TRERF1, VKORC1, SH3KBP1, PDE3A, ZFP41, VPS35L, NDUFS8, RHOV, TRIM24, RPS6KA1, PIK3C2B, PPP3CA, NSMF, TENT2, SMARCA4, ZBTB32, SMG7, ZNF84, PHLPP1, UBP1, SOX17, PSG2, SS18L1, SKIL, TMEM266, PML, SMURF2, PPIL2, RAB35, XRCC5, POMGNT1, PDS5B, POLR3H, NUDCD2, TNFSF13B, NEK7, PFKP, NDUFA7

Column: peerj-13-20467-s006.xlsx-c5_go_v2023_2_Hs_symbols-Unnamed_1175
Genes (91): RAG2, P2RY2, PRKAG1, NDUFV1, NUF2, SRC, PPIL3, NEK8, ZBTB33, SCN11A, XRCC6, NDUFA8, TFRC, PPP3CB, NPTN, TENT4A, ZNF263, PNPLA1, RB1, CDC50A, SP5, TP53, SNAI1, RHPN1, WDR47, SHANK1, NTF3, SMO, STK38L, TMC3, PPP1CC, SSBP3, SMARCB1, RNF19B, VKORC1L1, TFR2, TESK1, POLR3K, SEMA6D, PIAS4, XBP1, UNC5B, PHF5A, PFKM, SGPP1, TNFSF14, SNTA1, TRIM28, PORCN, TAF11L13, POMK, TRIM25, RAB6B, SYT4, SPHK2, TOMM20L, OR7E24, PDX1, RPS6KA3, PES1, VPS36, TERF1, RAB23, TSC2, RIN3, TBC1D25, USP15, SIRPG, STMN1, PLXNB3, RFFL, RNF43, PLAAT1, STMN4, TLR3, ZFP42, SKOR1, RNF213, SOX18, PDE3B, ZNF517, NOG, RHBDF2, PIK3C2G, NOD1, SLC25A53, PGAM5, SEMA6A, PSG5, SFRP2, PIK3CG

Column: peerj-13-20467-s006.xlsx-c5_go_v2023_2_Hs_symbols-Unnamed_1176
Genes (92): WEE2, STMND1, SLAMF1, P2RY4, OR7G1, NUFIP1, PSTPIP1, UTY, SLC25A6, SRCIN1, PPP1CA, NR0B2, SYT5, PPARG, RPGRIP1, NOD2, ZNF841, RB1CC1, TAF11L14, NDUFA9, PNPLA2, TLR4, RIOK3, SMARCC1, TP63, POU3F4, PHF8, TFRC, ZNF518A, TMC4, POU2AF1, PLXNC1, SPDEF, PHAX, RPS7, SOX2, TBC1D26, SEMA6B, NTN1, PENK, USP17L2, SNTG1, TFAP4, STOX1, RAB8A, TERF2, PHB1, VMA21, RAB24, CDC50B, PRKAG2, RAMP2, NDUFV2, TENT4B, VPS37A, PHACTR4, RHPN2, NEK9, TGFA, PPP1R9A, PIDD1, RFNG, PIK3C3, ZNF267, SNRPA1, ZBTB34, TNMD, SHANK2, STK39, PDE4B, SMURF1, RHOB, SEMA7A, SGF29, RNF20, PPP6C, SKOR2, ZFP57, PLAAT3, YES1, ST8SIA2, TSG101, NOL3, TRIP4, TOMM22, SGPP2, TRIM3, SPON1, XCL1, SCTR, RORA, PIK3R1

Column: peerj-13-20467-s006.xlsx-c5_go_v2023_2_Hs_symbols-Unnamed_1177
Genes (89): RGP1, PLD6, ZNF845, SEMA6C, NTN4, TFRC, TMC5, RBCK1, SOX21, SEPTIN7, P2RY6, STRBP, SMARCC2, RAB33B, PHB2, TP73, STOML3, TBC1D2B, OR7G2, RNF213, SLC26A1, PRKAG3, TGFA, RIPK1, TLR6, TENT5A, PER1, PDE8A, YWHAB, STAT1, PHC1, XIAP, PPP1R9B, SYT6, RHOU, POU2F2, RANBP3L, SRF, SNU13, TAF11L2, SLC10A7, PPP1CB, NDUFAB1, TRIM31, STK4, SPPL3, TMEM37, NUMA1, VANGL2, TGFB1, PRAME, PHIP, USP18, PPFIA2, SGTA, SLA2, RPTOR, RPGRIP1L, PTAFR, TRRAP, TOMM34, PIK3CA, NIM1K, PNPLA3, VPS37B, PLXND1, SIGMAR1, SNX9, ZNF518B, PIH1D1, TNN, POU4F1, NDUFV3, NR1H4, VMP1, PIK3R2, TST, RAB8B, ZFP62, ZNF268, TERT, SNAP25, NONO, SHH, RORC, SHANK3, SPEN, ZBTB37, WHAMM

Column: peerj-13-20467-s006.xlsx-c5_go_v2023_2_Hs_symbols-Unnamed_1178
Genes (89): ZNF519, TGFB1, TPH1, STX1B, SLC11A1, RAB39A, VASH1, RGS19, SHISA2, SRGAP1, VPS37C, PHC2, RICTOR, PIK3CB, NIN, PPP2R5B, SH2B3, PPP1CC, SEMA6D, ZNF85, SMARCD1, TESMIN, TMEM38A, ZBTB38, SORBS1, NRDE2, TNNT1, YAP1, RIPK2, STAT3, PIK3AP1, RBM10, PMS2, NECAB1, SOX3, VPS13A, RSPO1, RPE65, NUP107, TTC8, ZFP69, SERPINE1, TSEN2, POU4F2, TMC6, RAP1A, PPFIA3, OR7G3, SLAMF1, STON2, SPI1, YWHAE, NTNG1, RNF215, STOX1, SHARPIN, TAF11L3, TOMM40, PIM1, PTEN, SIX1, RABEP2, PNPLA4, PABPN1, USP20, POU2F3, WIPI1, TRIM32, PEX10, SYT7, SOD1, PRAP1, ZNF292, PRKAR1A, RIC1, NDUFB1, PHF10, SPTLC1, TENT5B, TBC1D3, PDGFB, PHOX2A, PLEC, TGFA, RRP1B, PHIP, TLR9, NOP53, TGFB2

Column: peerj-13-20467-s006.xlsx-c5_go_v2023_2_Hs_symbols-Unnamed_1179
Genes (92): PAF1, SOHLH1, PIAS4, TRIM38, SYT8, ZBTB39, PIM3, PLEKHN1, STRC, TMIGD3, PIK3CD, PHF13, VPS13C, TGFB1, SRGAP2, TOMM40L, TNNT2, STRADA, STAT5B, RPTOR, TMEM38B, NT5C3B, RBM25, TENT5C, TMC7, RMDN1, WNT11, TUBB, TBC1D30, NDUFB10, TEX11, SLC17A6, SLC24A4, ZNF521, PPM1A, PDGFC, NOS3, TGFB1I1, ZNF850, PHC3, YBX1, RAB39B, SEMA7A, NUP133, SH2D1A, PTK2, IFT54, NECAB2, RILP, ZNF300, RAP1GAP, SERPINE2, OR8A1, SLC24A1, TSEN34, PPP3CA, RABGAP1, SNAPIN, SPTLC2, SLC26A11, SPINDOC, NTNG2, PRDM14, POU4F3, PNPLA5, YWHAG, SHISA3, TAF11L4, VPS37D, SORBS2, PNP, RGS20, NKIRAS1, VASH2, PHOX2B, PPARA, ZFP69B, SMARCD2, RSPO2, PRKAR1B, PEX12, RIPK3, USP27X, SVIL, RSU1, RNF216, NOS2, PPP1R10, SOX30, TGFB3, PIK3CA, SHC4

Column: peerj-13-20467-s006.xlsx-c5_go_v2023_2_Hs_symbols-Unnamed_1180
Genes (89): PLIN5, TMEM41B, PALM, TAF11L7, TNNT3, RND1, RAPGEF2, SYBU, VAV2, SRGAP2C, TGFBR1, TENT5D, NDUFB11, RBM5, POU6F2, YBX3, NOTCH1, TRIM39, RNF217, SORCS2, PPM1B, NECAB3, PDGFD, SERPINF1, PRDM15, TOMM5, NTRK2, POLR3A, TMC8, PPARG, SLC26A2, NKIRAS2, USP29, VRK2, TEX12, RHBDD2, PINK1, VPS39, SOHLH2, ZNF852, SPTLC3, RABL2B, SQSTM1, RILPL1, PIK3CG, SOX4, SNF8, PPP1R12A, RUBCN, PRKAR2A, SLC39A14, ZFP82, STAT6, SEPTIN14, SLC24A2, RAB3GAP1, WNT3A, TMSB4X, PIK3CB, PTK2B, PHF8, STRADB, SMARCE1, PIAS1, RTN4R, ZBTB4, TGFB2, ZBED3, SHISA6, PIBF1, PEX13, PPP3CB, RIPOR2, RSPO3, PHF1, TRAIP, SYT9, SLC17A7, TULP3, SHISA5, ZNF524, TSEN54, SH2D1B, ZNF304, TBC1D3B, OR8B12, NUP160, PNPLA8, NTS

Column: peerj-13-20467-s006.xlsx-c5_go_v2023_2_Hs_symbols-Unnamed_1181
Genes (89): PEX14, PPP1R15A, NDUFB2, PHGDH, ZBTB42, NTRK3, SPTSSA, SRC, RHBDF1, TREM2, SLC26A3, NOTCH2, PRDM16, RILPL2, SLC17A8, PPBP, TRIM40, RNF25, SLC39A9, VTI1A, WNT4, TGFBR2, POC1B, TNF, ZC3H12A, POLR3B, YTHDF1, NEMF, TAF11L9, VPS41, PTK7, NUP37, NUDT12, PPEF1, PPM1N, PLN, RAC1, ZNF319, RNF125, SORD, TWIST1, PICALM, STRN, PIH1D1, TEX14, SOX5, RAB3GAP2, STYK1, OR8B2, ZNF525, SEPTIN4, RTP1, SNUPN, STAU2, RTRAF, SFN, PIK3R4, PALM3, PRKAR2B, TMCO1, NLK, ZFP90, PDGFRA, SRGAP3, TOMM6, SHISA7, PPP3R1, SMC1A, SLC24A4, RELA, PIP4P2, SYNJ1, PIK3CD, RND2, TBC1D3C, PHF13, TP53, TAF1, SH3RF1, SORCS3, TGFB1, SIGMAR1, USP38, RUBCNL, TGFBR1, ZNF853, RARA, VAV3, TMEM63A

Column: peerj-13-20467-s006.xlsx-c5_go_v2023_2_Hs_symbols-Unnamed_1182
Genes (92): STIM1, SOS1, NUMB, USP44, PPP1R15B, ZNF860, NEURL1, PID1, RARB, SPTSSB, TMEM63B, SMG1, TBC1D4, PIK3CG, VCAM1, SACM1L, SLC18A1, TEX15, PANX1, RHBDF2, NUDT16, NDUFB3, SHISA8, PEX2, RNF26, PLSCR3, PPEF2, PIK3AP1, PPIA, PHIP, SYAP1, REST, SREBF1, TOMM7, ZFP91, ZNF526, TXNIP, VTI1B, TAF12, ZFP92, PHF19, RTP2, RIMS1, NOX1, SNX1, TBC1D3D, PIRT, ZNF335, YTHDF2, WNT5A, TGFBR3, TSSC4, SLC9D1, POLB, PDGFRB, TGFB1I1, PTPN11, PRKCA, TRIB1, SLC25A31, RNF135, RND3, TGFBR2, SFRP1, TRIM45, PPP1CA, SH3RF2, SOX6, OR8B3, TP63, SRP54, TNFRSF10A, TACC1, PIKFYVE, SORT1, PPT1, SMO, SERPINF1, RAB43, VPS45, SNRNP200, ZBTB45, NLRC3, SIK2, POLR3C, SLC26A4, STRN3, RAC2, NUP43, PRDX2, THBS1, RUBCN

Column: peerj-13-20467-s006.xlsx-c5_go_v2023_2_Hs_symbols-Unnamed_1183
Genes (92): RAC3, VPS4A, SNRNP25, SERPINI1, PIK3IP1, POLD1, RIMS2, PAPPA, NDUFB4, RHEB, TMEM63C, TRIM58, TGM1, NOX3, TPM1, PPP1R9A, ZFX, PKD2, SAMD1, ZBTB46, USP50, PRKCB, SLC10A7, SNX10, SOX7, TNFRSF10B, SYK, PQBP1, THBS4, SREBF2, TAF15, TMEM109, TTF2, SRPX2, PIH1D1, POLR3D, TACC2, NFE2L1, YTHDF3, RTP3, SPATA13, PPP1R3A, ZNF33A, STK11, TBC1D3E, ZNF527, ZNF865, TBX1, SHISA9, SLC18A2, RARG, TEX19, PHOX2B, PDK2, NOX5, SOX15, THRAP3, PPIB, RNF19A, TOMM70, SNCA, THBS1, PIK3CA, PRELID1, SLC25A4, RET, RXFP1, WASL, VEGFA, RNF34, NLRC4, TYMS, WRAP73, ZFYVE28, OR8B4, NUP85, PIM1, SFRP2, SRBD1, SMN1, RNF185, SH3RF3, PPIP5K2, STRN4, PEX5, SLC26A5, RAB5A, PMAIP1, NUDT16L1, PTPN2, PHF21A, TRIB2

Column: peerj-13-20467-s006.xlsx-c5_go_v2023_2_Hs_symbols-Unnamed_1184
Genes (91): TMEM120A, PRKCD, RTP4, PDK4, SOX17, TIPE3, SHARPIN, RAB7A, PPID, PPP1R3B, RNF4, PPP2CA, TIMP1, SRF, SMN2, RXFP2, NDUFB5, ZBTB49, ZNF33B, SFRP4, SIGMAR1, TNFRSF11A, VPS4B, PIAS1, SPEF1, TRIM67, STX1A, NOX4, SRP9, SSH1, TBXA2R, THBS4, TAF5L, PRAG1, SLC1A1, PRICKLE1, SNX11, SETX, PHF6, STK24, PTPN22, UGCG, NPC1, SLC26A6, PIM2, SOX8, PKDCC, XRCC1, NUS1, TBC1D3F, ZFY, THBS1, NUP98, OR8B8, NLRC5, RHO, RARRES2, VAMP2, TTI1, PIK3R2, TRIM11, TFAP4, SLC25A5, TACC3, ZNF528, YY1, RINL, PGK1, RETREG1, NUP155, PARK7, THPO, TPPP, PMPCA, SORCS1, SLC16A11, SAMD8, PIK3CB, SNRNP27, TOR1A, NFE2L2, RNF31, POLR3F, VEGFB, WDR81, ZGPAT, PPP1R1B, PIK3R1, TAB1, RALA, POMC

Column: peerj-13-20467-s006.xlsx-c5_go_v2023_2_Hs_symbols-Unnamed_1185
Genes (93): VEGFC, NFKB1, POTEE, SRSF10, RFFL, PPP1R3C, TOR1AIP1, PRKCE, TOMM20, ZNF879, PMPCB, RYK, TAB2, RNH1, TIMP2, POLR3G, NUSAP1, ZGLP1, SHLD1, PHF8, NLRP1, PPP2R1A, SST, ZNF345, PPM1B, NPM1, PTPN23, SOX9, SNX12, NDUFB6, STX1B, RAP1A, TADA2A, ZAR1, ZBTB5, THBS4, TBC1D3G, PIK3R2, ZNF16, ZNF529, PRKAA1, OAS1, OR8D1, SC5D, PIK3R5, PRDM1, RNF41, STK25, SGF29, SSB, WDR83OS, PIK3CD, SORCS2, TRIM71, SEZ6, VPS52, RINT1, SLC26A7, TICAM1, SIPA1L1, SLC25A6, RAB8A, PDPK1, SOX3, PARP1, TAF6, TMEM150C, VAMP3, PHB2, SMPX, PIM3, TFDP1, ODAD3, SLC2A4, TXNL4A, PIBF1, RTP5, XRCC3, TRAF6, NOX5, PPP1R9B, THPO, SNRNP35, PKIA, RHOBTB3, SPHK1, TNFSF10, RNF40, RASGRP1, SLC17A3, UMOD, TRIM27, TEAD2

Column: peerj-13-20467-s006.xlsx-c5_go_v2023_2_Hs_symbols-Unnamed_1186
Genes (91): SMTN, OR8D2, PINK1, PIK3CG, OGDH, TBC1D3H, PPP3CA, SLC27A4, ZNF880, TREM2, TNFSF11, ZNF384, NPPC, PAWR, PNKD, SORCS3, PTPN6, PRDM12, S100A1, TIMP3, POSTN, NLRP10, SNX13, SPIRE1, PHF1, SSX2IP, OARD1, RFPL1, PIM1, RASSF10, NPAS2, THY1, SP1, PPM1D, RNF41, POTEF, RAP1B, SLC18A1, PDX1, TESC, ZNF592, UPK1A, PHIP, TRIM72, RIPOR1, ZNF530, SRSF12, SGMS2, TOMM20L, SF3A2, PPP1R3D, SOX30, SCAP, TMEM163, SNRNP40, VPS53, RHOD, XRCC5, VEGFD, OAS3, SLC30A8, TRIM46, ZBTB20, ROCK1, TFDP3, VAMP7, NFS1, TAF6L, RYK, ZBTB6, SLC26A8, WFS1, STX3, SHLD2, PIK3R6, ZGPAT, ST3GAL1, STK3, RALB, TOR1AIP2, ROR2, THPO, NDUFB7, TADA3, PKIG, PIDD1, TIPARP, TXNL4B, SLC12A4, PRKCG, PRKAA2

Column: peerj-13-20467-s006.xlsx-c5_go_v2023_2_Hs_symbols-Unnamed_1187
Genes (91): TIRAP, NDUFB8, SGPP1, ST3GAL4, S100A10, PIP4K2A, TGFA, ZNF395, S100A12, TAF1A, NLRP11, SLC26A9, RNF43, SMTNL1, SNRNP48, TFAP4, NPR2, RHOU, OBI1, RGCC, SLC32A1, VAMP8, SLC2A10, SCARB1, OR8D4, TOMM22, PPM1E, TRIM9, ZIC1, PRDM13, PPP1R3E, PDXP, TIMP4, POTEI, PNPLA4, RASSF2, SRSF2, POU2AF1, STX4, OGT, ZNF622, PHPT1, SNX15, PKP2, SP2, SLC24A5, SFRP1, ST3GAL2, TRIM15, RAP1GAP, VEZF1, WLS, SOX8, SPIRE2, ZNF532, SHLD3, PRKCH, TAF1, TOR1B, PIM1, TIAL1, PPP3CB, TICAM1, ROCK2, STK4, OCLN, UPK1B, ZBTB7A, TMEM165, SORL1, SLC12A5, XRN1, PIK3C3, TNFSF15, TBC1D3I, PTPRA, TRIM62, U2AF1, ZBTB7B, PHF10, NPLOC4, PIM2, PIK3R1, NGDN, TAF9, VTA1, PAX2, RORA, ZNF883, RASIP1, PRKACA

Column: peerj-13-20467-s006.xlsx-c5_go_v2023_2_Hs_symbols-Unnamed_1188
Genes (91): PIP4K2B, SH3RF1, SORT1, PRDM6, POTEJ, RAP2A, PHLDA3, STOX1, SLC4A8, PTPRC, POU2F2, PNPLA8, TMEM175, NDUFB9, RB1CC1, XBP1, TGM2, SPRED1, TRIM63, ST6GAL1, TRIM71, TOMM40, TBC1D3K, SLC35C1, PIK3R5, ZC3H10, SP3, SFRP2, VTI1A, ST3GAL3, TAF7, OGT, NPTX1, RNF5, PI4K2A, VAV1, UPK2, PRKCI, YAP1, OR8G1, RGL2, NLRP12, OLIG3, SCARF1, TIAM1, PPP3R1, SLC27A1, U2AF1L4, PIK3R4, TOR2A, ZIC2, ZNF888, SNX16, RP1, TIPARP, RB1, NPY5R, S100A12, TIPRL, PIN1, PAX6, SNRNP70, VGLL4, PEG10, PLA2G10, STXBP1, NGRN, ZBTB7B, SLC26A9, PRKACB, THOC1, PPT1, ZNF407, TNFSF18, TAF9B, ZNF675, PIM2, PPP1R11, S100A13, PPP1R3F, SHPK, SMTNL2, SLC12A6, ZNF534, RPS19, TLR3, SOX9, TRIP12, RIC1, TAF1D, SRSF4

Column: peerj-13-20467-s006.xlsx-c5_go_v2023_2_Hs_symbols-Unnamed_1189
Genes (88): TH, NDUFC1, TNKS, NQO1, RAP2B, TMEM37, SPRY2, POU3F2, NHLRC1, TAL1, RIC3, S100A8, SRSF6, SLC27A4, TIAM2, SP4, SIGLEC10, SP3, SLC27A2, PIP4K2C, PIM1, TOR3A, PLA2G1B, PIN1, PITHD1, SLC35F6, TBC1D3L, TRPC5, SGK1, VGF, TIRAP, PTPRD, POU3F3, NPY5R, PNPT1, TAOK1, STAP1, RBBP4, XK, SPHK1, SUCO, PICK1, PIK3R6, ZNF536, RPS3, SNX17, ZC3H12A, VHL, TLR4, THOC5, ZNF892, PELO, RP1L1, SLC66A2, ONECUT1, SCCPDH, UPK3A, RGN, SLC12A7, SV2A, TSC1, PRKCQ, OLFM1, S100A14, VTI1B, PHLPP1, SNRPA, PPT1, ST3GAL5, U2AF2, ZBTB8A, NLRP13, RBM10, PPP1R14B, YLPM1, ZNF410, OIP5, PRCD, PCGF2, TRIP4, PRDM8, SNCA, PRKCB, TOMM40L, ZIC3, RNF6, PPP1R3G, SHANK3

Column: peerj-13-20467-s006.xlsx-c5_go_v2023_2_Hs_symbols-Unnamed_1190
Genes (92): SLC16A1, POLDIP2, S100A9, ST6GAL1, NQO1, TLR3, YY1, RHBDD1, SLC39A8, SNRPA1, POU4F1, RNF7, NDUFC2, SLC27A4, ZNF90, PPP1R9B, TSC2, TRPC4AP, PRDM15, WAS, PIK3R1, OLIG1, TOMM7, TICRR, PREX1, XPO1, TAL2, PLA2G3, PRKCZ, PTPRF, OPRD1, PIM1, STARD13, SYAP1, SPRY4, PINK1, PPARD, UBA2, ONECUT2, SIGLEC16, TAP1, PIP5K1A, RBBP7, ZC3H4, NR1D1, ZIC4, S100A4, RBM24, TMEM38A, SP5, OR8G3, PPP2CA, NHLRC3, TNNT2, ZC3HAV1, PITX1, TAOK2, RPS3, TLK2, SCD, NLRP14, TRPM4, PRKCD, SUDS3, RICTOR, ZNF43, SHB, SLC27A5, VPS4B, SLC9B2, PIM2, PRDM12, ZNF540, SPA17, PELP1, SRSF7, TLR6, PIAS4, PCK1, SPHK2, USH1C, SNX18, RPS6KA3, SNCAIP, TICAM1, VIM, TBC1D4, SH3GL2, RNF31, RAP2C, TOR4A, TIAM1

Column: peerj-13-20467-s006.xlsx-c5_go_v2023_2_Hs_symbols-Unnamed_1191
Genes (90): TIMP1, RIPOR1, TICAM1, SCD5, PRKD1, RNF8, SMAP1, ST6GALNAC3, TMEM106B, RAPGEF1, TLR9, SH3GL3, TIMELESS, PENK, PTPRG, PITX2, PLA2G4A, SNRPB, SP6, SLC16A3, PIP5K1B, ZNF91, TSPAN12, PIM3, STAT3, OPHN1, PREPL, PIM2, PPP2CA, TBC1D5, RBFOX1, PIP4P1, PRKAR1B, PIK3R5, ZDHHC6, PPP2R3C, ZCCHC13, TPR, PICK1, NR1D2, SPACA1, VNN1, OLIG2, RPTOR, PRKCQ, SULT1E1, PCK2, S1PR4, S100A7, SLC28A1, ROMO1, SRSF9, SYBU, TOMM70, NIBAN1, TAPT1, RBM46, SLC6A1, TNNT3, TMEM38B, PPARG, TBL1X, POLG, ZIC5, RSPH1, SIN3A, SNX2, SPTBN1, VSTM4, SNPH, OR8G5, POU4F2, RHOA, ZNF445, ORM1, NDUFS1, SLC27A5, UBAP2L, TLR4, NLRP2, XXYLT1, ZC3H6, PREX2, SHH, SPNS2, USH2A, TAOK3, TRPV1, NR1H4, TSG101

Column: peerj-13-20467-s006.xlsx-c5_go_v2023_2_Hs_symbols-Unnamed_1192
Genes (88): PIM1, OR51E2, TMEM63A, SLC28A2, SYN1, TPCN1, TBL1XR1, SLC16A7, PITX3, PIN1, VPS26B, RBM47, TRPV3, TBC1D7, NR2E1, NLRP3, PIDD1, TICAM2, OLIG3, TMEM119, SRY, ZNF462, WARS1, RIT2, SPACA3, PTPRJ, PLA2G4E, RBM15, TBATA, RHOB, NDUFS2, SULT2B1, PPARGC1A, SLC6A4, SCNN1B, ZC3H8, PJA2, TIPIN, OTUD5, ZNF543, ZEB2, VANGL1, STAT5A, ZIK1, SP7, SASH1, PRKD2, PPP6C, SLC28A3, YIF1A, POLG2, ST6GALNAC4, PER1, OR8H1, PRKAR2B, PCNA, TOM1L1, PPP2CB, NR1H2, TRA2B, PIMREG, TSPAN18, SRC, SNX27, PRKCZ, TLR6, TMEM129, RP2, PIP5K1C, TST, SIRPA, PRICKLE1, S100A8, RAPGEF2, ZNF92, RNFT1, ZCCHC3, UBE2C, SPTBN2, PPARG, SNRPB2, SH3RF1, TARBP2, SHOX2, NME1, RSAD2, SMCR8, RSPH4A

Column: peerj-13-20467-s006.xlsx-c5_go_v2023_2_Hs_symbols-Unnamed_1193
Genes (91): SNRPG, SHANK1, SLC28A3, SCARB1, TTC3, SCP2, PIN1, NR1H3, RBM24, ONECUT1, ZNF544, PKD1, TMEM63B, OR8H2, RSPH6A, TARDBP, YIF1B, SLC17A5, SRC, TMEM132A, TOPORS, TBL1Y, NLRP4, VANGL2, PPARGC1B, SNX3, UBE2I, RAPGEF6, TPCN2, SLC2A4, TBC1D8, RPAIN, TIPRL, TIFAB, RICTOR, SPACA4, SYAP1, ZNF473, SMPD1, PRKDC, RTN4, SHTN1, ZMYND10, ZNF93, PRKCG, PIP5KL1, PCSK1, RMDN2, PQBP1, PLA2G5, ZCCHC4, TLR7, RNFT2, PRKD3, TSC22D1, PTPRK, SYNDIG1, PPP2R1A, OTUD7B, RBM7, PFKFB1, TBC1D30, OSBPL8, SST, SLIT2, NME2, WASHC1, ZEB1, WARS2, ZIM3, TTC21B, PRKCH, VSIG4, TMEM259, SIRT1, NR3C1, TRAF3IP3, POLR1G, ST6GALNAC5, PINK1, PRICKLE2, S100A9, STC1, PKHD1, NDUFS3, SP8, SNRPC, TIRAP, PIERCE1, SSX1, PPARGC1A

Column: peerj-13-20467-s006.xlsx-c5_go_v2023_2_Hs_symbols-Unnamed_1194
Genes (88): PPARGC1B, SP9, STK10, RIPK1, PKDCC, TMTC3, POLRMT, NLRP5, UBE2S, RNASEK, PLA2G1B, RNPEP, TMEM168, TRAK1, TMEM63C, RBM8A, TIMELESS, TBR1, PRB3, TK1, PLA2G6, PPP2R1B, SSTR1, ZEB2, YIPF5, SLC30A5, OVOL2, ONECUT2, ZNF48, SIRT2, PRKCI, SHANK3, ZMYND8, TOR1AIP1, SPACA5, WAS, STAT1, PRKAA1, ZNF98, RSPH9, TLR8, OR8H3, RAPH1, NDUFS4, RPGR, TBC1D31, PRKDC, SMPD3, PPP1R13L, SRGAP2, SCPEP1, TBC1D8B, PTPRM, OSGIN1, SLIT3, PRKCZ, TJP1, ST6GALNAC6, PIP4P1, SLC17A6, SNRPD1, WASHC2A, PIF1, VASP, WASF2, SIGLEC15, TSKU, NR1H4, SYCE3, PKD2, PINX1, RUNX1, SLC29A1, NR4A1, RBM38, ZKSCAN1, SCARB2, ZNF546, PCSK9, TTC36, SNX30, S100B, SYNE1, PRKG1, TRIAP1, TTLL1, TBCK, PGF

Column: peerj-13-20467-s006.xlsx-c5_go_v2023_2_Hs_symbols-Unnamed_1195
Genes (93): SLC29A2, SYDE1, RASAL1, TLE6, PTPRO, ZNF547, RC3H1, SPACA5B, SLC17A7, PRKN, PRKAA2, ZFP36, TRAP1, PRKD1, SLC30A6, PJA2, SPDEF, WDPCP, SCRIB, TIRAP, YIPF7, PRKG1, TTN, PDCD10, S1PR1, ZNF205, RNPEPL1, PIP, WASHC2C, NME3, SSTR2, ROM1, ST8SIA2, SYNGAP1, POU5F1, TRPA1, PRDM1, RUNX3, OVOL2, PIGBOS1, PLA2G2A, PPP2R2A, TLR4, SRPX2, ZNF99, RPH3A, TOR1AIP2, WDFY1, TBC1D7, RBM4, SNAP23, SMAD4, TNF, OR8I2, ZFHX3, UCHL5, NLRP6, PRKCQ, ZNF484, ZKSCAN2, NDUFS5, VMA12, TMSB4X, NR4A2, SCT, PLA2R1, PABPC1, RIPK2, VAX1, ONECUT3, TBX1, PIWIL1, TBK1, SNX31, SIRT1, SNTB2, STAT3, PGR, RTKN, STK24, TYMP, TSPAN32, RND3, SHH, PPP1R3G, SNRPD2, PKN1, SIRT6, TLR9, NR2E1, PKLR, TBC1D9, PPIB

Column: peerj-13-20467-s006.xlsx-c5_go_v2023_2_Hs_symbols-Unnamed_1196
Genes (93): PIK3C2B, SSTR3, SYK, TRAPPC2B, NLRP7, ZFPM1, POU5F1B, TUBB1, PGRMC2, PRMT1, ST8SIA3, WASHC3, UIMC1, OR8J1, PLA2G5, PRKN, SLC29A3, SNX32, WFDC10A, TMEM259, ROBO1, ZC3H12A, PKNOX1, RPF2, WDR11, PLAA, TNFAIP3, STAT6, VCL, SMAD5, RTTN, SHOC2, TMED2, TLR2, SIRT2, TP53BP1, SSH1, PRDX1, SNRPD3, SLC30A7, PABPC4, TRPC1, SLC17A8, NDUFS6, ORC1, RIPK3, RPH3AL, S100A14, RNF121, SOCS1, ZNF548, RBPJ, PKM, SELE, SNAP25, SDR16C5, NME4, TLK1, TBX10, PRKACA, SPHK2, NR3C1, TOMM40, PDCD1LG2, S1PR2, SYNJ1, PKD2, ZKSCAN3, PPP1CC, TSPAN8, TBX1, ZNF485, ZNF207, PRKG2, PRKCZ, NRBP2, TLR9, SPACA6, OXSR1, ZFP36, RASGRF1, UBA1, TBC1D9B, ZSCAN1, PIWIL1, PIWIL2, PPP2CA, SIRT7, PPP2R2B, RC3H2, PTPRR, STK26, TBCA

Column: peerj-13-20467-s006.xlsx-c5_go_v2023_2_Hs_symbols-Unnamed_1197
Genes (90): RPL11, PRKAR1A, STK39, TBX15, SNX33, PIWIL2, SSPN, TNFRSF10A, NDUFS7, NME5, TCIM, RBPMS2, PPA2, SLC18A1, SKIL, VDAC1, RENBP, SPACA7, SIRT6, ZNF549, S1PR3, TBCD, PKMYT1, SPI1, PLCB1, ORC2, NRP1, TLK2, TMEM67, TPD52L1, TREX1, SHOX2, TOMM40L, SMAD6, UBA52, SLC29A4, ZNF493, ZFP37, PPP2R2C, PTPRS, TBCB, SNAP29, SDR42E1, P2RX4, S100A7, TRPC3, PIWIL3, ZKSCAN4, SNRPE, PDCD4, UPF1, STN1, ZDHHC1, NLRP8, PHB1, SYNPO, PPP2R3C, WIF1, OR8J2, PLA2R1, PRKD1, TMEM102, ZMPSTE24, SEMA4D, NR4A1, RB1, WASHC4, TLR4, TSPO, PRKN, PABPN1L, PRNP, ST8SIA4, SORBS2, PPP2R1A, SYNDIG1, TMEM106B, TULP3, ROCK1, PLA2G1B, ZSCAN10, RUFY3, RNF122, RPH3A, SSTR4, ZNF304, WFDC10B, PRDX2, SLC33A1, PIK3C3

Column: peerj-13-20467-s006.xlsx-c5_go_v2023_2_Hs_symbols-Unnamed_1198
Genes (92): PTPRT, PLAGL2, SLC35A2, SIX1, RCC2, PKN1, SYT1, SNX4, RC3H1, SAMHD1, SSTR5, STK4, PHB2, PPP3CA, PPARGC1B, WFDC11, TPCN1, PROK2, TPM1, TLR6, PAIP1, RETREG1, SLC2A1, STRAP, S100A10, ORC3, NLRP9, SMAD7, ZW10, TWIST1, UBA6, RNF144B, SNAP47, PIWIL4, SSTR3, PRKAR1B, ROCK2, RNF125, PRDX3, VDR, NSG1, TBCK, NRROS, PDCD6, ZNF507, P2RY1, PPP2R3C, PRKG1, PIK3CA, WNK1, SYNPR, SLC18A2, SPACDR, SNRPF, TCL1A, ZFP57, PPP2R2D, TBCC, ZNF580, TRIAP1, TMEM9, ST8SIA6, RPL23, RPL10, OR8J3, ZDHHC11, ZSCAN12, TNFRSF10B, SAA1, SPIB, UPF2, ZKSCAN5, TRPC4, SLAMF1, ZNF550, TBX18, NDUFS8, PKM, PRKRIP1, TMEM119, TM4SF5, NME6, PLAC8, SPACA9, SDR42E2, SEMG1, SHTN1, TTC21B, PLA2G2A, PLCG1, PROC, WASHC5

Column: peerj-13-20467-s006.xlsx-c5_go_v2023_2_Hs_symbols-Unnamed_1199
Genes (91): RC3H2, PRKN, SAG, TPCN2, SLC35B1, WFDC12, TLR9, PPP3CA, NLRX1, ZFP69, TCL1B, PRKX, PTPRU, SNAP91, SLC2A10, S100A8, ZNF513, TBCCD1, ZKSCAN7, RRBP1, SUCLA2, RNF157, RDX, PPIF, PRKAR2B, OR8K1, RPGR, SMARCA4, PLCG2, STMN1, PPP2R3A, WASL, RPL10L, SPAG1, TNFRSF11A, PHEX, SEMG2, RNF128, PDE2A, TBXA2R, NME7, TNF, TMEM250, TWSG1, ST14, PROS1, TBX19, SNRPG, ZDHHC12, ZSCAN16, UBA7, PIK3CB, PRF1, SLC18A3, NT5C2, RETREG2, PLA2G3, PQBP1, PRPH2, PAIP2, PKN1, SNX5, TUSC2, TPX2, STRN3, TMEM14B, ORC4, PKN2, ZNF551, WNT11, VEGFA, ZWILCH, PLAUR, PLAG1, NDUFV1, TMF1, SIAH1, PKD1, TRPC4AP, SPIC, SLAMF6, SYP, TRIM14, NSMAF, SDR9C7, SPAG17, SIX2, P2RY12, ZNF804A, UPF3A, SAMSN1

Column: peerj-13-20467-s006.xlsx-c5_go_v2023_2_Hs_symbols-Unnamed_1200
Genes (90): RPL11, TCL1A, NME9, PDE3A, PRR4, SCG2, SYT1, PKNOX1, ZNF552, SLC2A11, PLCB1, SUCNR1, SARM1, PKD2, P2RY6, PRG2, TRIM27, RCOR1, WFDC13, ZSCAN18, S100A9, SMPD1, PRKCB, SLAMF8, TMTC3, TNFRSF14, PRMT1, ZFP69B, PVR, SLC35B4, SYT17, TPT1, CDC50A, TMEM250, SDS, SUCLG1, STAMBP, TNFAIP3, PRAP1, SIX4, SLC18B1, ZNF521, NDUFV2, NME1, WNT16, SPAG5, ORC5, SIN3A, PKN3, TXNRD1, VEGFC, PLAGL1, RELN, PPM1H, PPP3CB, UBAC2, RNF133, TBX2, CRIPTO, PHIP, PRR5L, RETREG3, ZDHHC14, RSAD2, ZP3, SUB1, WDR44, TRPC5, SPAG11B, UPF3B, ZKSCAN8, TBCD, SPRTN, NSMF, SNAPIN, TMIGD1, ZWINT, TWIST1, STX3, PIK3R1, SENP1, NT5C3A, TRADD, PLD1, OR8K3, SNX6, PPP2R3B, RNF183, PAIP2B, PLA2G5

Column: peerj-13-20467-s006.xlsx-c5_go_v2023_2_Hs_symbols-Unnamed_1201
Genes (92): SDSL, ZNF10, DDI2, NT5E, ZSCAN20, RERE, TEC, PHOX2B, PPP2R5A, SERINC1, STC1, NMNAT1, OR8K5, PLA2G6, PLD2, PLK1, WNT2, TYMP, RNF31, TMIGD2, SRCAP, SNRPN, NDUFV3, PDE3B, SART1, SLC2A12, ZNF554, NTF3, RPL23, WDR81, TRAF1, TRMT10B, SLC1A1, ZNF544, SYT2, PRDM14, SLC12A2, TRDN, ZPR1, SNX7, RPL13A, TCL1B, ZDHHC16, TMUB1, RNF144A, VEZF1, PKHD1, SPAG16, TMEM67, PLCE1, TBCE, PRMT5, PPM1J, SIPA1L1, REXO4, PXDN, SKI, SCGB3A1, TWSG1, SMPDL3B, NME2, PRLR, TBX20, TNC, TNFRSF18, SLC35D1, PRRT1, TNFRSF10A, ZFP90, SYP, PPT1, USP22, PLAGL2, TRPC6, UBAP1, WFDC2, PKNOX2, SUCLG2, SPAG6, PRKCA, PAN2, SYT11, PSCA, S1PR1, SUDS3, SNCA, ORC6, PADI2, PRKCE, PIK3R2, RECK, STX4

Column: peerj-13-20467-s006.xlsx-c5_go_v2023_2_Hs_symbols-Unnamed_1202
Genes (89): SIX1, PSEN1, OR8S1, SREBF1, PPP2R5B, TYROBP, UBAP1L, PRKCD, TNF, TAAR1, PXN, PLA2R1, ZNF574, SPAG8, RET, S1PR2, SERINC5, RPL5, PLCB1, SYNCRIP, STIM1, ZDHHC2, TNFRSF10B, SLC1A2, SNX8, WDR83, PIK3R4, SMURF1, TEK, OSR1, PRNP, ZNF555, SLC2A13, PLK2, TBX21, PDE4B, TMOD3, PRDM16, PAFAH1B1, TYRO3, PKIA, RPL23A, TNFRSF1A, RNF148, PAN3, PRCP, TEFM, PLK3, SYT2, RFPL1, PRRT2, SCP2, TRPC7, SUFU, SKIC8, SEC14L2, PIAS2, REG3A, PRKCG, TMUB2, TRAF2, WNT3A, RNF34, SNU13, PPM1K, TNC, NUB1, USP39, PROM1, RTN2, PKP1, TBCK, NTF4, SNCB, SYT3, ZNF100, VHL, WFDC3, SLC35D3, NEIL1, ZSCAN21, SASH3, TREM2, SPAG17, SLC15A2, PLCG2, NMNAT2, ZFPM1, SUCNR1

Column: peerj-13-20467-s006.xlsx-c5_go_v2023_2_Hs_symbols-Unnamed_1203
Genes (88): PRKCZ, TNFRSF1B, REG3G, TBX22, TAAR2, SUDS3, PAK1, TRIM27, SUMO1, NEIL2, SAC3D1, ZNF556, ZFPM2, OTP, PPP2R5C, RTP1, ZNF580, TNFRSF11A, SLC1A3, SLC35G1, TRAF4, SNCG, RNF149, PLAGL2, PROM2, PRDM14, PKP2, SPAST, UBP1, STK26, TYROBP, ZDHHC20, PLEKHN1, TBL1X, ZNF101, RNPS1, VIL1, PRDX2, SLC2A14, PDE8B, PYCARD, TNFAIP3, PID1, RETREG3, SREBF2, PRKCE, NTN1, SNX9, PPM1M, RPL24, RPS27A, SIX3, PSEN1, NUPR1, SMURF2, SNW1, SCT, TEN1, PINK1, SCARA3, PARK7, SEL1L, WFDC5, OR8U1, PSMA1, ZSCAN22, PKMYT1, TRPM1, NME3, RFPL2, PROX1, PLN, WDR91, SPAG4, UBB, SKIL, UTP18, NMNAT3, TACO1, TNF, SLC15A3, PLK3, PLEK, TELO2, SERPINA1, WNT4, SYT4, TSPO

Column: peerj-13-20467-s006.xlsx-c5_go_v2023_2_Hs_symbols-Unnamed_1204
Genes (89): ZDHHC22, ROCK1, TNFRSF1B, TBL1XR1, WFS1, ZNF107, ZNF557, SOD1, PLAUR, UBASH3B, OR8U3, SPAG6, SCUBE3, TESC, SLC1A4, SLAMF8, UBC, NME4, RELA, SLC15A4, PIK3C2A, TENM1, TNFRSF14, RPL38, TNFSF10, RFPL3, TTC19, TRPM2, SNF8, TRPA1, PARN, PRDM16, SULF1, PSMB4, OTX1, PDGFB, PRG2, OAS1, TRAF5, PROX1, WNT5A, SAMD14, VIM, SRF, PAK4, NFE2L1, UTP4, SNAI1, RFX2, SCGB1A1, PTCHD1, SLC2A2, SON, WFDC9, SELENOI, PLK4, RAB10, PLP1, SPC24, TACSTD2, PKN2, TBX3, SLC36A2, PRKD1, PRPH2, ZFTA, RNF175, SIX4, PLSCR1, ZSCAN23, SERPINA10, SUMO4, PPP2R5D, PLAC8, PPOX, STK39, RTP2, NTRK1, TAPBP, ZNF585A, SYT5, PLEKHA1, TNFAIP1, UGT8, NMRK1, TNKS, PJA2, RPS27L, TNFAIP3

Column: peerj-13-20467-s006.xlsx-c5_go_v2023_2_Hs_symbols-Unnamed_1205
Genes (91): PDGFC, PRRX1, PLEKHF1, NMRK2, TBX4, SCYL2, PRG3, STON1, TNFSF11, WIPI2, TNFAIP3, ZGLP1, PPP1CC, SAPCD2, SKIL, TRAF6, PSMD10, SERPINA11, PAK5, PMF1, SCIMP, SLC2A3, RTP3, UBD, OR8U8, TUBB, PRKN, TRPM3, PARP10, PLK5, TNFSF4, PTEN, PLCB2, RPL5, RFX3, VSIG1, NFKB1, SNPH, SLC37A1, SPAG8, TERF2IP, PPP2R5E, SRPK1, ZDHHC4, SERAC1, TNFRSF18, SLC1A6, TOM1L1, PLCB1, TCEA2, SLC12A2, PRDX1, PLPP4, SPOUT1, PIK3CA, UCN, TARBP2, SUN2, PKP4, RFPL4A, PJVK, SUPT4H1, TRPC1, PRKDC, OTX2, TAL1, NTRK2, TAAR5, ZNF558, SYT7, ZSCAN25, SORCS2, PRP4K, ZNF112, RNF183, OAS2, TNFRSF11A, ZNF585B, UNC13D, NME6, RPL10, RPS3, RELN, TFPI, RAB1A, SPC25, SLC25A14, SNAI2, WNT7A, WHAMM, UTP6

Column: peerj-13-20467-s006.xlsx-c5_go_v2023_2_Hs_symbols-Unnamed_1206
Genes (91): SYT8, TOM1L2, PRKAA1, RPL6, TNFRSF1B, ZSCAN26, ZNF114, NMT1, PARP14, PLCE1, TAAR6, RFPL4AL1, SLC25A23, UTY, TARDBP, WNT5A, SDCBP, PMS1, SASS6, PRNP, SCIN, ZNF559, WIPI1, RTP4, PKD2, PDGFD, SERINC1, SPAM1, TRPC3, TRDN, PSME3, RPS6KA1, PPP1R15A, TNFRSF13C, SVBP, TNFSF12, OR8U9, TESK1, TAPT1, PNLDC1, SRPK2, ZDHHC6, SPDL1, SREK1, PLSCR1, PRDX2, ZGPAT, TRPM4, SLC37A2, UBE2A, SKOR2, SLC2A4, SLC1A7, TBX5, ZNF593, RAC1, PLEC, RFX4, SNX1, WDPCP, REST, NME7, OVOL3, SNCA, RPL11, TFPI2, PPP3CA, SERPINA12, SLC20A2, NTSR1, WNT7B, STON2, SUPT5H, PRPS1, PLAGL1, TCHP, PTGES, TNFRSF1A, RNF24, TNIP1, NIT2, TUFM, PRKN, PALLD, SORL1, UNC5B, PLEKHG1, PIK3CB, PRTG, UFD1, OAS3

Column: peerj-13-20467-s006.xlsx-c5_go_v2023_2_Hs_symbols-Unnamed_1207
Genes (89): RET, TCP1, ZSCAN29, TXLNG, SLC22A1, SLC38A2, TNFSF15, NMT2, TREM2, RPS6KA2, PRKAB1, PIK3CD, ZNF117, PNPT1, SLC39A12, OASL, SNX10, PLA2R1, NUAK2, TOP1, PRR7, RGMA, SLC2A5, TNFSF11, PLTP, SWAP70, PLK1, TESK2, RPL26, TAC1, VDR, ROCK1, SBDS, TBC1D24, RPLP0, RTP5, PRKRA, ZNF594, SNX13, PLCB1, SCRIB, PARP15, SPECC1, PTGS2, SLC11A2, TAAR8, WDR1, TBX6, SLC37A3, ULK1, PRDX3, WNT8A, TNIP2, WLS, TGFA, RAC2, PTCH1, PRUNE1, TARS1, WRNIP1, SUV39H1, PLEKHG3, TNFSF12, PARD6B, PDGFRA, ZHX1, SEC14L1, SPANXA1, NLN, PLCG2, SRY, TRPC4, PPP3CB, SERINC4, SORT1, ZNF559-ZNF177, PRPS1L1, PPP2CA, UBE2B, TNFRSF4, PMS2, TRPM5, SERPINA2, P3H4, STRN, ZDHHC9, SREK1IP1, VANGL2, NMNAT1

Column: peerj-13-20467-s006.xlsx-c5_go_v2023_2_Hs_symbols-Unnamed_1208
Genes (90): SS18, ZHX2, SNX12, SERPINA3, PARP9, SERINC5, SECTM1, TFAP4, PTK2B, SNX25, SP100, SPECC1L, TOP2A, RGN, PLCB1, ZNF12, UBE2C, PLEKHG4, RGS2, TCP11L1, SLC22A2, TAAR9, CNOT12, ZSCAN30, TBX1, PADI2, XCL1, PMVK, VPS4A, SYDE1, PML, SLC12A5, NNMT, PLP1, PTCH2, PLEKHA4, SUV39H2, RFLNA, ODAM, PRLR, TRPM6, PRKAB2, PLCG2, PPP2R1A, RAC3, TNFSF18, WNT1, NMNAT2, ULK2, RP2, TRPC4AP, WT1, TNFSF12, POGZ, TNIP3, NLRC4, ZNF560, STX11, TGFB1, SDC4, TBXT, SLC2A6, TRIB3, TACR1, PPP3CC, SLC37A4, ZFAND2B, PRX, TARS2, NUDT2, WDR19, PRPS2, PDK2, PIK3CG, PARP16, TNFSF15, SLC39A8, TYMS, ZNF597, SCIN, RUFY1, RPS3, PRRT1, VASH1, SLC46A2, SPANXA2, PRDX4, SRFBP1, OR9A2, RPS6KA3

Column: peerj-13-20467-s006.xlsx-c5_go_v2023_2_Hs_symbols-Unnamed_1209
Genes (91): ZFYVE1, SLC46A2, TBX2, SLC4A2, SERPINA4, TNFSF18, RUFY3, PTEN, RHOA, SS18L1, SLC39A1, PSD, SYK, RFLNB, RPGR, RPS3A, PAFAH1B1, VASH2, PLEKHG4B, TARS3, ZNF600, SPAG17, PIK3R1, TFRC, PRPF8, TRIM13, RGS19, TYRO3, ZSCAN31, NME1, PARVA, PARP3, USF1, ZHX3, SNX5, TRPM7, SELPLG, XBP1, PPP3R1, SLC1A3, PNCK, SUZ12, RADIL, PNKD, TGFBR2, SDC4, ZNF121, TNFSF13, SRPK1, NMNAT3, SERPINA12, PPP2R2B, OR9A4, SNX16, PLEKHF1, XCL2, NUGGC, ZNF561, TNIK, PRDX5, SLC2A7, TRPC5, TEDC1, SPEF1, PLD6, UBE2D1, TNRC6A, PDK3, VPS4B, PRRT2, PTN, POLR2A, PRR5, WNT3, SEC14L1, SPANXB1, TAC1, TNS2, SLC22A3, TCERG1, NOCT, PRKAR1B, TACR3, PLPP3, STX19, TOP2B, OLR1, RPS7, RPS14, WDR77, PLEC
